Paper: PMC5144736
Source: Rummagene, which extracts columns of genes from supplementary tables. Genes are given as human symbols even where the study used another organism, and not in the table's order.

Column: v1.xml-Table_2-Unnamed_2
Genes (7): TMEM150B GAB2 RXRG METAP1D INHBA SLC14A2 EXO1
